Gene lists read by software from the paper's tables and supplementary files (Rummagene). Names were converted to human gene symbols, whatever the organism studied; row order is not kept.

Genes (1732): AAGAB, AARS2, ABAT, ABCA1, ABCC4, ABHD1, ABHD14B, ABHD4, ABTB2, ABTB3, ACACB, ACADSB, ACAT1, ACIN1, ACLY, ACOT1, ACOT2, ACP5, ACP6, ACSBG1, ACSF3, ACSL1, ACSS2, ACTB, ACTG1, ACTN1, ACTR5, ACVR2A, ACVR2B, ACVRL1, ACY3, ACYP1, ADAM9, ADAMTS3, ADAMTSL2, ADAMTSL3, ADAP1, ADARB1, ADCK1, ADCY3, ADCY6, ADCY7, ADD1, ADD3, ADGRE5, ADGRG1, ADGRG3, ADGRL2, ADI1, ADNP, ADORA3, ADRB2, ADSS2, AFAP1, AFG2A, AFG2B, AGAP1, AGBL3, AGPAT1, AGPAT3, AHCYL1, AHCYL2, AHI1, AHSG, AIG1, AJUBA, AK3, AKAP7, AKAP8L, AKR1B10, AKT1, ALAS1, ALCAM, ALDH1L1, ALDH2, ALDOC, ALG9, ALKBH4, ALOX5AP, ALPK1, ALPL, ALS2CL, AMIGO2, AMPD3, AMZ2, ANGEL2, ANGPT1, ANKRD28, ANKRD39, ANKRD9, ANTXR2, ANXA11, ANXA2, ANXA4, ANXA6, AP1G2, AP1M1, AP1S2, AP3B1, AP3D1, AP3M2, AP4M1, APCDD1, APEH, APH1B, APLF, APOO, APP, APRT, APTX, AQR, ARAP1, ARFRP1, ARHGAP1, ARHGAP17, ARHGAP25, ARHGAP27, ARHGAP30, ARHGAP31, ARHGAP4, ARHGAP45, ARHGAP6, ARHGDIA, ARHGDIB, ARHGEF1, ARHGEF10, ARHGEF10L, ARHGEF12, ARHGEF18, ARHGEF40, ARID3B, ARL10, ARL11, ARL16, ARL4A, ARL5A, ARL5C, ARMC2, ARMC3, ARMCX6, ARNT, ARNT2, ARPC1B, ARPC4, ARPC5, ARRB1, ARRDC2, ASB2, ASB5, ASPH, ATAT1, ATE1, ATF6, ATOSA, ATOX1, ATP10D, ATP1A1, ATP1B2, ATP5MF, ATP5PB, ATP6V0A1, ATP6V1G2, ATP8B2, ATRAID, AVEN, B3GNT9, B4GALNT4, B4GALT4, BABAM2, BAG3, BAG4, BAIAP3, BAMBI, BANP, BATF, BBIP1, BBOF1, BBS2, BBS9, BCAR3, BCAT2, BCKDK, BCL2, BCL2L1, BCL7C, BEND4, BET1, BHLHE40, BICDL1, BICRA, BIN1, BIN2, BIVM, BLK, BLOC1S5, BLTP3A, BLVRA, BMPR2, BORCS7, BORCS8, BPHL, BRAT1, BRCC3, BRDT, BRF1, BRPF3, BSPRY, BTBD16, BTBD6, BTF3L4, BTG2, C1QTNF1, C1QTNF4, C2CD2, CAB39, CACNA2D4, CACUL1, CALHM2, CALR3, CAMK2D, CAMK2G, CAMLG, CAMSAP3, CAND2, CAP1, CAPRIN2, CARD9, CARMIL2, CARNS1, CASKIN2, CASP3, CASS4, CAT, CBFA2T3, CBLL1, CBR1, CBX8, CCDC12, CCDC120, CCDC125, CCDC134, CCDC32, CCDC69, CCDC88C, CCDC90B, CCL4, CCM2, CCND1, CCND2, CCNJL, CCNO, CCPG1, CCR2, CCR5, CD164, CD22, CD24, CD37, CD47, CD55, CD69, CD79B, CD83, CD9, CD93, CD99L2, CDC14B, CDC25B, CDC42EP3, CDC42SE1, CDH24, CDIPT, CDK2AP2, CDKN1C, CDKN2D, CELF5, CENATAC, CEP131, CEP164, CEP250, CEP290, CEP95, CERK, CFAP43, CFAP77, CFL1, CGAS, CGGBP1, CHAMP1, CHCHD10, CHD2, CHD7, CHDH, CHKA, CHMP6, CHPF2, CHPT1, CHRNB2, CHST14, CIART, CIB1, CISD3, CLCN2, CLCN5, CLDND1, CLEC12A, CLEC7A, CLIC4, CLINT1, CLN5, CMC4, CMPK1, CMTM4, CNN2, CNP, CNTD1, COL23A1, COPS2, COQ3, CORO1A, CORO1B, CORO2B, COTL1, COX6B2, CPA3, CPD, CPOX, CPQ, CRADD, CRB3, CRCP, CRIP2, CRLF3, CRPPA, CRYZ, CSAD, CSNK1D, CSNK1E, CTBP2, CTDSP2, CTF1, CTNNA1, CTU2, CUTC, CWC27, CX3CR1, CXCR5, CYB5D1, CYRIA, CYTIP, DACT3, DAGLB, DAXX, DAZAP1, DCDC2B, DCLK2, DCP1A, DCTN4, DCTN5, DCXR, DDHD1, DDIT4, DDX17, DDX19A, DDX39A, DECR2, DEF6, DEGS1, DENND1C, DENND2B, DENND2D, DENND4B, DENND6B, DERA, DESI2, DGKA, DGKQ, DHX16, DHX34, DHX57, DHX8, DIAPH1, DIO2, DIP2C, DIS3L, DIS3L2, DKKL1, DLEU7, DLG2, DMPK, DMWD, DNAH12, DNAH8, DNAJB4, DNAJC1, DNAJC12, DNASE1L1, DNM2, DNMT3A, DNMT3B, DOCK2, DOCK6, DOCK8, DOCK9, DOP1B, DPF3, DPP9, DRC10, DRC4, DRC7, DRC9, DSCAM, DTNBP1, DTWD1, DTWD2, DTX1, DTX4, DUS3L, DUSP12, DUSP18, DUSP22, DUSP4, DYRK2, DYRK3, DZIP1, E2F5, EAF1, ECI2, ECM1, EDEM1, EDEM3, EEF2K, EFHD2, EGLN1, EHBP1L1, EHD1, EID1, EIF1, EIF4E2, EIF4EBP2, EIF5A2, ELK3, ELL2, ELMO3, ELOA, EMG1, ENPP1, ENTR1, EOGT, EPB41, EPB41L1, EPB41L5, EPCAM, EPM2A, ERFE, ERG, ERLEC1, ERLIN1, ERO1B, ESM1, ESPNL, ETFBKMT, ETFDH, ETS1, ETS2, ETV4, ETV5, EVA1B, EVI2A, EVI5, EXOC6B, EXOC7, EXOSC3, EYA2, EYA3, F2RL2, F2RL3, FAAP24, FADS6, FAHD1, FAM110A, FAM114A2, FAM120AOS, FAM131A, FAM151B, FAM167A, FAM168B, FAM193A, FAM20A, FAM219B, FAM234B, FAM53B, FAM78A, FANCC, FANCG, FARP2, FASTK, FASTKD1, FAU, FBLL1, FBXL18, FBXL19, FBXO21, FBXO25, FBXO28, FBXO30, FBXO36, FBXO4, FBXO6, FBXW4, FBXW9, FCER1G, FCGRT, FECH, FERMT3, FGD6, FGF13, FGFBP3, FGFR1, FGGY, FHIP1B, FHIP2B, FHIT, FHL2, FILIP1L, FKBP11, FKBP1B, FKBP7, FKTN, FLAD1, FLNA, FLNB, FLOT2, FLVCR1, FMNL2, FNBP1L, FNDC10, FNDC3B, FNIP1, FNTA, FOSL2, FOXD2, FOXK1, FOXO1, FOXP1, FRAT2, FRMD8, FRY, FSCN1, FSD2, FUBP1, FURIN, FUT7, FYTTD1, FZD7, G0S2, G6PC3, GAB1, GAB2, GABARAPL1, GADD45B, GALC, GALNS, GALNT10, GALNT2, GALNT3, GALNT6, GARIN5A, GASK1A, GATA1, GATD1, GBA2, GCDH, GCLC, GEM, GEMIN8, GFPT2, GGH, GGN, GIMAP1, GIMAP4, GIN1, GIPC1, GK, GLCE, GLIPR2, GLIS2, GLOD4, GLT8D2, GLTP, GMFG, GMPPB, GMPR2, GNAI2, GNAL, GNB1, GNB2, GNL3L, GNPAT, GNPTAB, GOSR1, GOSR2, GOT1, GPC1, GPR107, GPR132, GPR157, GPR160, GPR162, GPR179, GPR34, GPR45, GPSM3, GPT2, GPX4, GRAP2, GRHPR, GRIA2, GRIFIN, GRK3, GRK5, GRK6, GRTP1, GSTA4, GSTCD, GSTP1, GSTZ1, GTF2A1, GTF2I, GTF2IRD1, GTPBP1, GTPBP3, GUCD1, GUCY1A1, GZMB, H1-0, H1-2, H2AC8, H3C3, H3C7, H4C2, HABP4, HACD2, HACD3, HACE1, HCFC1, HCFC2, HDAC11, HDAC6, HDDC3, HDHD5, HEG1, HELZ2, HEMGN, HEXB, HEXIM1, HEXIM2, HEYL, HHAT, HIC1, HIC2, HID1, HIKESHI, HIP1, HIVEP2, HLCS, HMG20A, HMGA2, HMGB3, HMGN5, HMOX1, HNRNPDL, HOMER1, HOOK2, HOXB4, HPCAL1, HPGD, HPGDS, HS2ST1, HSD11B1, HSD17B12, HSDL1, HSF2, HSPA13, HSPA2, HSPB6, HTATIP2, HYAL3, IBA57, ID3, IDE, IDS, IDUA, IER5L, IFNGR2, IFT122, IFT74, IKBIP, IKBKB, IKBKE, IL12A, IL16, IL17RB, IL20RA, IL20RB, IL27RA, IL36R, IL6R, IL6ST, IMMT, IMPACT, INAFM1, INAFM2, INKA1, INPP1, INPP4B, INPP5D, INPP5E, INSL5, INTS12, INTS6L, IQSEC1, IQSEC2, IRAK1BP1, IRF2BPL, IRF3, ISG20, ISLR, ISY1, ITGA3, ITGA5, ITGB1BP1, ITPK1, ITPR3, ITSN1, IVD, IVNS1ABP, IZUMO4, JADE1, JADE3, JAG2, JAKMIP1, JMJD4, JRK, JUN, KALRN, KBTBD7, KBTBD8, KCNAB2, KCNC3, KCNH3, KCNK12, KCNK5, KCTD12, KCTD20, KCTD5, KDM4A, KDSR, KEAP1, KHNYN, KIF13A, KIF17, KIF1C, KIF21B, KIF5C, KIFAP3, KIT, KLC1, KLC3, KLF13, KLF3, KLF4, KLF7, KLHDC1, KLHDC2, KLHL15, KLHL26, KLHL3, KLHL35, KLHL36, KLHL5, KPNA1, KREMEN1, KRT222, KYAT3, LAG3, LAMB3, LAMTOR2, LANCL2, LAPTM4A, LARP1B, LASP1, LBP, LCK, LCORL, LDAH, LDHA, LDHB, LDLRAP1, LEF1, LEKR1, LEPROT, LFNG, LGALS3, LGMN, LIF, LIFR, LIMD1, LIMD2, LIME1, LIMK2, LIPG, LLGL2, LMNA, LMO1, LMO7, LNX2, LONP2, LPCAT2, LRCH4, LRFN4, LRIG1, LRP5, LRP6, LRRC20, LRRC51, LRRC8A, LRRC8C, LRRFIP2, LRTM2, LRWD1, LSP1, LTO1, LY6G5B, LY6S, LY75, LYPD6B, LYPLA1, LYRM4, LYSET, LYSMD4, LZTFL1, LZTS3, MACROD2, MACROH2A1, MAD2L1BP, MADD, MAFG, MAGED2, MAGEE1, MAML2, MAN2B1, MAN2B2, MANSC1, MAOA, MAP1A, MAP3K14, MAP3K19, MAP3K8, MAP4K2, MAP4K3, MAP4K4, MAP9, MAPK8IP1, MAPKAP1, MAPKBP1, MARCKS, MARVELD1, MAVS, MBLAC2, MBOAT2, MBOAT4, MBTD1, MCL1, MCM3AP, MCOLN2, MCOLN3, MDFIC, MEAK7, MED12L, MED15, MED7, MED8, MEGF9, MESD, METTL15, METTL6, METTL8, MFSD11, MFSD2A, MFSD6, MGAT4B, MGAT5, MGRN1, MICAL3, MICALL1, MICALL2, MIGA2, MIIP, MILR1, MITF, MKNK1, MLEC, MLH1, MLX, MMACHC, MMADHC, MMP15, MMP9, MOSPD3, MPC1, MPG, MPPE1, MPRIP, MPST, MPZL3, MRAS, MRNIP, MRPL52, MRPS21, MRPS26, MRTFA, MSRB2, MST1, MT-ATP8, MT-CO1, MT-ND1, MT-ND2, MT-ND3, MT-ND4, MT-ND5, MTCH1, MTF2, MTFP1, MTHFD2L, MTHFSD, MTMR10, MTPN, MTSS1, MTURN, MUS81, MVK, MXD4, MXRA8, MYB, MYBL1, MYCN, MYH9, MYL11, MYL12A, MYO15B, MYO1F, MYO1G, MYO1H, MYO7A, MYPOP, MZF1, MZT1, NAA60, NAAA, NAGLU, NAMPT, NANOS1, NAPSA, NARS2, NAV1, NCEH1, NCF4, NCKAP1, NCOA4, NCOR2, NDE1, NDUFA8, NEBL, NECTIN1, NEK1, NEK4, NELFB, NETO2, NFAM1, NFATC1, NFE2, NFIL3, NFXL1, NHSL1, NICN1, NIN, NIPA2, NIPSNAP1, NIPSNAP2, NIT2, NLN, NLRC3, NLRC4, NLRP10, NLRX1, NMB, NME4, NMT2, NOD1, NOD2, NOL4L, NOXO1, NPL, NPNT, NPTN, NR1D2, NR4A1, NR6A1, NSG2, NT5C3A, NT5DC3, NTNG2, NTPCR, NUDCD3, NUDT14, NUDT16, NUDT18, NUDT21, NUDT4, NUDT6, NUMB, NXT2, NYAP1, OAF, OAS3, OAZ2, OCEL1, OGA, OGDHL, OGFRL1, OMA1, OPLAH, ORAI2, ORMDL2, OSBPL3, OSBPL9, OSER1, OSTF1, OTOS, OTULINL, OVGP1, OXSR1, P3H1, PABPC4, PACC1, PACS2, PACSIN2, PADI4, PAK1, PAK6, PAM, PANK4, PAPSS1, PAQR4, PARD6B, PARP10, PARP11, PATJ, PAXBP1, PBX3, PBX4, PCCB, PCDH7, PCED1B, PCYOX1, PCYT2, PDCL, PDE3B, PDE4B, PDE4D, PDE4DIP, PDGFRB, PDK1, PDLIM1, PDLIM2, PDLIM4, PDP1, PDXDC1, PEAR1, PEX1, PEX13, PFN1, PFN2, PGAP2, PGAP6, PGBD1, PGGHG, PGM1, PGRMC1, PGRMC2, PGS1, PHF1, PHF13, PHF2, PHF21A, PHF7, PHOSPHO2, PHTF1, PI4K2B, PI4KA, PIGL, PIGV, PIGW, PIK3C2B, PIK3C3, PITPNM1, PITPNM2, PKD1L3, PKNOX1, PKP3, PLA2G2D, PLAAT3, PLCB2, PLD4, PLEK, PLEKHF1, PLEKHG2, PLEKHG5, PLEKHJ1, PLEKHM1, PLEKHN1, PLGRKT, PLOD1, PLPP5, PLXDC1, PLXDC2, PNMA8B, PNPLA6, POC1B, PODXL, POGK, POGLUT1, POLN, POLR2K, POLR3B, POLR3G, POMT2, PON3, POP5, POU2F2, PPDPF, PPIP5K1, PPM1D, PPM1H, PPM1L, PPM1M, PPP1R10, PPP1R13L, PPP1R3B, PPP2R3A, PPP3CA, PPP4C, PPP4R1, PPP6R2, PRAF2, PRAG1, PREB, PRELID1, PREX1, PRKAB2, PRKCB, PRKCI, PRKCQ, PRKRA, PRMT9, PRNP, PROS1, PRR36, PRR5L, PRRG4, PRRT1, PRXL2C, PSMB8, PSMD2, PTER, PTGER4, PTGFRN, PTGIR, PTGR2, PTMA, PTMS, PTOV1, PTP4A1, PTPN1, PTPN11, PTPN7, PXMP4, PYCARD, PYGL, PYGM, PYM1, PYURF, QKI, QPRT, R3HDM4, RAB11FIP3, RAB11FIP4, RAB24, RAB27A, RAB27B, RAB3D, RAB3IP, RAB6A, RAB8A, RABGAP1L, RABL3, RAC1, RAD9A, RAD9B, RAI1, RALGDS, RALGPS1, RAMP3, RANBP10, RAP1A, RAP2A, RAPGEF4, RAPH1, RAPSN, RARA, RASA3, RASAL3, RASGEF1B, RASGRP2, RASSF1, RASSF2, RASSF4, RBAK, RBM38, RBM45, RBM48, RBM4B, RBM5, RBMS1, RCAN3, RCN2, RCOR2, RCOR3, RDH13, RECK, REL, RELL2, RETSAT, REXO1, REXO4, RFLNB, RFX1, RFXANK, RGL2, RGMB, RGS1, RGS10, RGS14, RGS18, RGS19, RGS9BP, RHBDL3, RHEBL1, RHOBTB1, RHOT2, RIC8A, RIDA, RINL, RIPOR2, RIPPLY1, RIT1, RMP64, RND2, RNF130, RNF138, RNF144B, RNF167, RNF19B, RNF24, RNF40, RNF5, RNPEP, RNPEPL1, RO60, ROBO1, ROMO1, RPH3AL, RPL10, RPL13A, RPL29, RPL36, RPL37A, RPL7L1, RPRD1B, RPS12, RPS27, RPS29, RPS6KL1, RPS8, RRAGB, RSBN1, RTCA, RTEL1, RTKN, RTL5, RTN4, RUFY3, RUNDC3B, RWDD2A, S100A1, S100A13, S1PR1, S1PR4, SAAL1, SAFB, SAFB2, SAG, SAMD13, SAP18, SARM1, SAV1, SBF2, SBNO2, SCCPDH, SCLY, SCML4, SCN2B, SCOC, SCRN3, SDC4, SDF2L1, SDHAF3, SEC16A, SEC23IP, SEC31B, SEC61B, SELENON, SELENOP, SEMA7A, SERF1A, SERF2, SERINC3, SERINC5, SERP2, SETD4, SFMBT2, SFN, SFSWAP, SFXN3, SGMS1, SGSM2, SH2D5, SH3BGRL3, SH3KBP1, SH3PXD2A, SH3TC1, SH3YL1, SHB, SHC4, SHE, SIDT2, SIPA1, SIPA1L2, SIRAL2, SIRT1, SIRT3, SKI, SKP1, SLAMF6, SLC12A2, SLC12A7, SLC15A1, SLC17A5, SLC17A9, SLC19A2, SLC22A3, SLC25A10, SLC25A15, SLC25A26, SLC25A28, SLC25A30, SLC25A53, SLC28A2, SLC2A3, SLC30A4, SLC35A2, SLC35B4, SLC35D2, SLC35F5, SLC38A2, SLC38A7, SLC39A6, SLC39A8, SLC45A3, SLC6A6, SLC6A9, SLC9A6, SLCO3A1, SLFN5, SMAD1, SMAD6, SMAD7, SMARCC2, SMCO4, SMG5, SMIM13, SMIM19, SMIM24, SMIM3, SMIM8, SMPDL3A, SMURF2, SNAI1, SNAPC5, SNRK, SNRNP48, SNRPF, SNX16, SNX17, SNX19, SNX20, SNX4, SNX8, SOCS2, SOD2, SORCS2, SOX12, SOX13, SOX4, SP6, SPA17, SPAST, SPATA1, SPATA33, SPN, SPNS3, SPPL3, SPRED1, SPRY2, SPRY4, SPRYD3, SPRYD7, SPSB1, SREBF2, SRF, SRI, SRSF9, SS18L1, SSBP4, SSR1, SSTR2, ST3GAL1, ST3GAL5, ST3GAL6, STAG3, STAMBP, STAMBPL1, STAP1, STARD10, STARD5, STAT2, STC1, STIM1, STK10, STK36, STK38, STK38L, STK39, STOM, STRADA, STRC, STX2, STX3, STX6, SUSD1, SUSD2, SVIL, SWAP70, SYDE1, SYPL1, SYT11, SYT13, TADA1, TAF1D, TANGO2, TAOK3, TARS2, TAS1R1, TBC1D1, TBC1D10A, TBC1D10C, TBC1D12, TBC1D14, TBC1D16, TBC1D23, TBC1D24, TBL2, TBX19, TBX6, TBXA2R, TCEA1, TCEA2, TCEANC2, TCF20, TCF7, TCP11L1, TCTN1, TCTN3, TDRD3, TDRKH, TDRP, TEAD3, TECPR1, TENT2, TERF2IP, TEX30, TFB1M, TFE3, TFEB, TGFB3, TGFBR2, TGFBR3L, THAP3, THBD, THBS3, THNSL2, THRAP3, THRB, TIAM1, TIMP2, TIPE1, TJP3, TLE1, TLE3, TLE5, TLN1, TLR2, TM7SF2, TM9SF2, TMBIM1, TMC4, TMC8, TMED1, TMED10, TMEM106A, TMEM120B, TMEM121, TMEM127, TMEM138, TMEM143, TMEM154, TMEM156, TMEM164, TMEM175, TMEM176A, TMEM176B, TMEM18, TMEM183A, TMEM191C, TMEM216, TMEM221, TMEM256, TMEM263, TMEM35A, TMEM41B, TMEM50B, TMEM63A, TMEM67, TMEM71, TMIGD3, TMTC2, TMTC3, TMX2, TMX4, TNFRSF13B, TNFRSF14, TNFRSF21, TNFRSF25, TNFRSF9, TNFSF11, TNFSF4, TNPO2, TNS4, TOMM34, TOR1AIP1, TOR4A, TOX3, TPCN1, TPM1, TPRG1L, TRAF3, TRAF3IP2, TRAF3IP3, TRAM1, TRAPPC12, TRIB1, TRIM13, TRIM14, TRIM16, TRIM21, TRIM3, TRIM46, TRIM58, TRMT1, TRMT44, TRMT6, TRPA1, TSC1, TSC22D1, TSC22D2, TSC22D3, TSEN15, TSHZ1, TSHZ3, TSKU, TSNAX, TSPAN4, TSR2, TSTD3P, TTBK2, TTC38, TTPAL, TUBB4B, TXNRD1, TXNRD3, TYW2, U2AF2, UBA7, UBASH3A, UBASH3B, UBE2G1, UBE2I, UBE2Z, UBE3D, UCHL1, UCP2, UNC13A, UNC13D, UNKL, UPF3A, UPK1B, USB1, USP11, USP2, USP22, USP27X, USP49, USP53, USPL1, UTP18, UXS1, VAPB, VAT1, VAV3, VCAN, VCL, VEGFC, VKORC1L1, VMA21, VMA22, VMAC, VPREB1, VPS16, VPS53, VSIG10L, VWA5A, VWA8, WAS, WASL, WBP1L, WDFY1, WDFY2, WDR1, WDR11, WDR37, WDR59, WDR6, WDR70, WFIKKN2, WHR1, WHRN, WIPI1, WLS, WNK1, WNT10B, WNT5B, WRNIP1, WSB2, WWC2, XK, XKR5, XKRX, XPO6, XYLT1, YIPF6, YKT6, YPEL3, YWHAQ, ZBED3, ZBED5, ZBP1, ZBTB21, ZBTB39, ZBTB4, ZBTB6, ZBTB7A, ZBTB7B, ZC3H12A, ZC3H12B, ZC4H2, ZCCHC18, ZCWPW1, ZDHHC12, ZDHHC13, ZDHHC14, ZDHHC18, ZDHHC7, ZDHHC9, ZFAND1, ZFAND3, ZFP2, ZFP28, ZFP3, ZFP41, ZFP69, ZFPM1, ZFTRAF1, ZGPAT, ZHX2, ZKSCAN1, ZKSCAN5, ZMYM3, ZNF235, ZNF276, ZSCAN18, ZSWIM7
Column: elife-56934-supp3.xlsx-48_hours_KO_vs_HET_filtered-gene

Paper: PMC7591260 (part 2 of 2)
